Source: Rummagene, which extracts columns of genes from supplementary tables. Genes are given as human symbols even where the study used another organism, and not in the table's order.

Genes (34): ATF3, DNAJA4, RCAN1, MAP1LC3B, ASNS, SQSTM1, HSPA1A, BBC3, BAG3, HMOX1, DNAJB9, DNAJB4, SOD2, DDIT4, CDKN1A, CXCL8, FUS, IL6, NDRG1, WIPI1, CHAC1, CEBPB, DNAJB1, SYVN1, TRIB3, PTGS2, HRK, S100P, ERO1B, KLF4, PMAIP1, TXNRD1, GABARAPL1, HSPA1B
Column: pone.0043249.pdf-0-Unnamed_9

Genes (8): HSPA5, ASNS, ATF3, CHAC1, GAPDH, MAP1LC3B, DDIT3, CEBPB
Column: pone.0043249.pdf-1-Unnamed_0

Paper: PMC3419215
